Paper: PMC4235315
Gene lists read by software from the paper's tables and supplementary files (Rummagene). Names were converted to human gene symbols, whatever the organism studied; row order is not kept.

Column: ijc0135-1812.nxml--Gene_symbol
Caption: with 1,254 mRNA targets. Six microRNAs were associated with the EGFR signaling pathway (Table **3**)  MicroRNAs differentially expressed between EGFR-mutated and wt adenocarcinomas of the lung and the predicted or observed target gene from IPAAKT2CDK6FOXO3RASSF5KRASAKT3PIK3R6
Genes (7): AKT2, AKT3, CDK6, FOXO3, KRAS, PIK3R6, RASSF5
